Paper: PMC5668197
Gene lists read by software from the paper's tables and supplementary files (Rummagene). Names were converted to human gene symbols, whatever the organism studied; row order is not kept.

Column: v1.xml-Table_1-Unnamed_0
Genes (8): ACTB, CXCL8, GAPDH, IL10, IL13, IL2, IL6, LTA
